Source: Rummagene, which extracts columns of genes from supplementary tables. Genes are given as human symbols even where the study used another organism, and not in the table's order.

Genes (26): ATP6V1E2, ATP6V1G1, COX4I1, COX7C, COX8C, COXFA4L2, CRYZL1, CYB5A, DNAJA3, MRPL35, MRPL37, MRPL39, MRPL42, MRPL44, MRPL47, MRPS16, MRPS22, MRPS25, MRPS28, MS4A12, PFDN2, PFDN5, PFDN6, UQCR10, UQCRB, VBP1
Column: JSC2012-981308.pdf-1-Unnamed_6; JSC2012-981308.nxml--Gene_symbol
Caption: top 4 GO classes and analyzed expression levels by qPCR in the sample groups. **Table 2**  The 14 selected genes for validation of gene expression and qPCR primer sequencesMRPS22MRPL42MRPL47MRPL21MRPL7MRPL10MRPL17NDUFS1NOX1ACADMHSPD1PSMF1PSMB9PSMD10

Genes (14): ACADM, HSPD1, MRPL10, MRPL12, MRPL17, MRPL21, MRPL42, MRPL47, MRPS22, NDUFS1, NOX1, PSMB9, PSMD10, PSMF1
Column: JSC2012-981308.pdf-2-Gene; JSC2012-981308.nxml--Gene

Paper: PMC3515917
